Source: Rummagene, which extracts columns of genes from supplementary tables. Genes are given as human symbols even where the study used another organism, and not in the table's order.

Genes (10): C12orf57, C2, C3, C4A, C5, C6, C7, C9, HMX1, RLN2
Column: 41467_2024_48349_MOESM2_ESM.pdf-2-Atomic_species

Paper: PMC11150450
